Gene lists read by software from the paper's tables and supplementary files (Rummagene). Names were converted to human gene symbols, whatever the organism studied; row order is not kept.

Genes (15): AIFM2, CKMT1A, CKMT1B, CKMT2, GK, GPD1, LIPE, NAMPT, NAPRT, PCK1, PDK4, PM20D1, PRKAR2B, RXRG, UCP2
Column: fendo-14-1148954.nxml--Gene
Caption: induced significant increases in a number of novel thermogenesis genes in human adipocytes ( **Table 3**)  Thermogenesis genes upregulated by NRBCRXRGPM20D1CKMT1ACKMT1BCKMT2PDK4GPD1GKPCK1AIFM2UCP2NAMPTNAPRTLIPEPRKAR2B

Paper: PMC10153092
